Paper: PMC11381644
Source: Rummagene, which extracts columns of genes from supplementary tables. Genes are given as human symbols even where the study used another organism, and not in the table's order.

Column: bmjpo-8-1-s001.pdf-0-Name
Genes (34): CCL11, IL2, CD6, CD244, IL6, CD8A, GDNF, CDCP1, IL7, CXCL9, IL17A, AXIN1, IL2RB, IL20RA, TNFRSF11B, CCL4, TNFSF14, TSLP, IL17C, CCL2, TNFSF10, CXCL8, TGFA, CXCL11, IL10RA, SLAMF1, OSM, IL18, CST5, CXCL1, VEGFA, CCL7, CCL13, KITLG

Column: bmjpo-8-1-s001.pdf-1-LIF-R
Genes (34): IFNG, CCL3, CCL19, IL12B, CXCL5, ARTN, NGF, TNFRSF9, TNF, CCL23, CCL25, CXCL10, CXCL6, CX3CL1, CD274, IL10, DNER, IL10RB, CCL28, NRTN, CD5, TNFSF11, NTF3, MMP10, CD40, LIF, S100A12, HGF, CCL8, FGF19, IL33, SIRT2, IL13, IL4

Column: bmjpo-8-1-s001.pdf-2-OPG
Genes (32): IL12B, CD274, LIFR, CD5, IL4, LTA, NRTN, IL20RA, IL2, IL10RA, CCL4, VEGFA, IL33, CD40, CXCL11, CXCL8, NGF, IL6, CCL2, IL2RB, CD6, CDCP1, IL10, TNFRSF9, ARTN, NTF3, KITLG, IL17C, IL13, TNF, CCL3, CSF1

Column: bmjpo-8-1-s001.pdf-3-IL-17A
Genes (36): SIRT2, STAMBP, TNFSF10, CCL25, IL18, IL5, HGF, ADA, TSLP, S100A12, TGFA, OSM, CX3CL1, AXIN1, LIF, FGF19, CCL13, CCL23, SLAMF1, DNER, GDNF, TNFSF14, MMP10, CXCL5, CXCL1, CCL28, CCL11, SULT1A1, TNFSF12, CCL8, IL7, CD8A, CD244, IL10RB, CCL7, CXCL6

Column: bmjpo-8-1-s001.pdf-4-Protein
Genes (33): CCL7, CD274, CXCL9, NGF, IFNG, CCL19, SIRT2, IL20RA, GDNF, CD244, IL6, ADA, IL10RA, FGF19, NTF3, IL18, CD6, CD40, STAMBP, CXCL10, IL4, CSF1, SULT1A1, IL10RB, AXIN1, CD5, HGF, TNFSF11, CX3CL1, S100A12, CCL20, TGFA, KITLG

Column: bmjpo-8-1-s001.pdf-5-IL8
Genes (35): IL13, VEGFA, NRTN, IL2, IL2RB, LTA, CCL28, IL17A, CCL8, CCL11, TNFRSF9, IL33, MMP10, CCL23, TSLP, OSM, ARTN, CCL25, CXCL1, CCL3, IL7, CDCP1, IL10, LIF, TNF, CD8A, TNFSF14, TNFRSF11B, TNFSF12, CXCL11, CCL13, SLAMF1, CXCL5, IL17C, IL12B

Column: bmjpo-8-1-s001.pdf-6-TRAIL
Genes (7): CXCL6, CST5, CCL2, LIFR, DNER, CCL4, IL5
